Source: Rummagene, which extracts columns of genes from supplementary tables. Genes are given as human symbols even where the study used another organism, and not in the table's order.

Genes (549): ABHD1, ACAP1, ACE, ACSBG2, ACSS1, ACTL10, ACTL7A, ACTL7B, ADGRG1, ADO, AGAP1, AGPAT2, AHCY, AKAP1, ANKRD12, AOPEP, AP2B1, APOL6, AQP5, ARF1, ARHGAP5, ARL4A, ARL4C, ATAD1, ATF3, ATP1B3, ATP6V1A, ATPAF1, AURKAIP1, AZIN2, BAG5, BAZ1A, BAZ2A, BBLN, BOD1L2, BPIFA3, BRD2, BRK1, BSG, BZW1, C10orf62, C10orf90, C11orf68, C12orf75, C16orf82, C1orf159, C20orf144, C21orf91, C3, C3orf22, C6orf120, CABS1, CABYR, CAMLG, CARHSP1, CCDC136, CCDC169, CCDC187, CCDC7, CCDC80, CCDC91, CCHCR1, CCNY, CCPG1, CCSER1, CCSER2, CDC42BPA, CDH23, CDHR2, CDIP1, CDIPT, CDK19, CDKN1C, CDV3, CENPU, CEP152, CEP85L, CFAP157, CFAP221, CFAP410, CFAP44, CFAP91, CFL1, CIB1, CIB2, CIMAP1D, CITED4, CLCN3, CLIC5, CLK3, CLPB, CLU, COA8, COL9A3, COPS5, COX7C, COX8C, CPAP, CPTP, CRAMP1, CRAT, CREB3L2, CRISP2, CSNK1G2, CSPP1, CSTL1, CTSF, CUL3, CXCL16, CYB5R2, CYB5R4, DAG1, DCAF1, DCAF10, DCC, DCUN1D1, DDX20, DDX3X, DDX3Y, DDX5, DES, DGCR6L, DGCR8, DHDDS, DHX57, DMWD, DNAAF3, DNAJB4, DNAJB7, DNAJC18, DNAJC4, DPP3, DPP7, DUSP15, DYNLL1, DYNLL2, DYRK1B, DZIP1, EAF1, EEF1D, EFCAB11, EFCAB12, EFCAB14, EGLN2, EIF2B4, EIF4E, EIF5, EIF5A, EIF5A2, ELOB, ELOF1, ENO1, EPN1, EQTN, ERLN, ESPN, ESS2, ETNK2, EVX2, FAM153A, FAM186A, FAM209A, FAM217A, FAM220A, FAM229A, FAM229B, FAM234A, FAM76B, FAM81B, FANK1, FARP2, FBXL13, FBXO34, FBXW5, FILIP1L, FKBP3, FKBP7, FKBP8, FNDC8, FSCB, FTH1, FUNDC2, FXR1, GABARAPL1, GAPDH, GARIN1B, GDPD5, GGN, GINM1, GKAP1, GLRX2, GLUL, GMFG, GNAI2, GNAS, GOLGA6L10, GPR137, GSG1, GSTO1, GTSF1, GTSF1L, H3-3B, HBP1, HDAC11, HDAC4, HDLBP, HMGB4, HNRNPH1, HNRNPR, HPCA, HSPA4L, HSPB6, HSPH1, HYAL1, ICA1, IL13, IL6R, INCA1, INKA2, INPP5B, INPP5K, IPO5, IQCF3, ISG20L2, ITCH, ITPKA, IZUMO4, KASH5, KATNBL1, KDM2B, KDM5B, KIAA1217, KLHDC3, KLHL12, KMO, KRT15, KRTCAP3, KRTDAP, KTN1, LAPTM4A, LCA5L, LDLRAD4, LELP1, LHX2, LIAT1, LMNTD2, LMX1A, LPIN1, LRRC52, LRRD1, LRTM3, LRTOMT, LTAP1, LYSMD2, MAD2L2, MALSU1, MAP2K2, MAPK3, MARCKS, MED30, MEIOC, MEIS1, MEST, METAP1, MFAP3L, MFF, MGAT4C, MGST3, MICOS10, MIS12, MISFA, MLF1, MOSPD3, MPC2, MRC2, MRFAP1, MROH7, MRPL9, MRPS7, MS4A14, MT-CO2, MTFR1L, MTPAP, MYH7B, MYL6B, NBR1, NDUFA11, NDUFA13, NDUFB6, NDUFS8, NECAP2, NECTIN3, NFIB, NOLC1, NRBP1, NRDE2, NSUN4, NT5C1B, NUMBL, NUPR2, OAZ3, ODC1, OPLAH, OR2H1, OSBP2, P4HTM, PACS2, PAFAH1B1, PAOX, PARP6, PCBP4, PCGF5, PCSK4, PCYT2, PDXDC1, PDXK, PDZD8, PELP1, PEX10, PFN3, PGBDF, PGK2, PGP, PHKB, PHKG2, PHOSPHO1, PIBF1, PIN1, PKM, PLBD2, PODXL2, POLB, POLD2, POLR1D, POLR1H, PPDPF, PPM1G, PPP1R12B, PPP1R3E, PPP2R1B, PPP2R2B, PPP2R5A, PRKCZ, PRM1, PRM2, PRM3, PROCA1, PSMA4, PSMD3, PSMD6, PSMF1, PTDSS2, PTK7, PTOV1, PTP4A1, PTPRD, RAB11FIP5, RAB1A, RAB35, RAB3IP, RAD21, RAD23B, RANBP2, RANGAP1, RBBP6, RBCK1, RBM15B, RCOR3, REEP6, RGS22, RIOK3, RMND5B, RND2, RNF103, RNF11, RNF138, RNF139, RNF32, RNF38, RNFT2, RPL10, RPL12, RPL13, RPL13A, RPL15, RPL19, RPL23A, RPL29, RPL3, RPL36, RPL37, RPL37A, RPL41, RPL8, RPLP1, RPS15, RPS18, RPS27A, RPS4X, RPS6, RPS8, RPS9, RTN4, RUVBL2, S100A7A, SACK1C, SAMD4A, SARAF, SCRT1, SEC14L1, SEMG1, SERF2, SERPINB6, SETD9, SH3GL3, SHARPIN, SIPA1L1, SKP1, SLAIN2, SLC25A39, SLC2A8, SLC37A1, SLC38A7, SLC5A2, SLFNL1, SMCP, SMIM47, SMKR1, SMPD2, SNX13, SORBS3, SPATA18, SPATA3, SPATA32, SPATC1L, SPCS1, SPEM2, SPIRE1, SPMIP5, SPMIP8, SPPL2B, SPTBN2, SPZ1, SRP54, SRPK2, SSUH2, ST13, STARD10, STK32C, STK35, STMP1, STOML2, STPG3, STT3B, SYNCRIP, SYS1, TADA2A, TAF10, TAF5L, TBC1D10B, TCP1, TCP11, TEX38, TEX44, TIGAR, TIPE1, TLE4, TMBIM6, TMCO2, TMEM120A, TMEM160, TMEM191C, TMEM215, TMEM260, TMEM31, TMEM38B, TMSB4X, TNKS, TNP1, TOGARAM2, TOLLIP, TP53I11, TP53TG5, TPCN1, TPD52L3, TPGS2, TPI1, TPP2, TPPP2, TPT1, TRABD, TRIM11, TRMT5, TSPAN1, TSPAN16, TSPAN6, TSSK1B, TSSK2, TSSK6, TTC7A, TTLL1, TTLL10, TUBB4B, TUBGCP4, TXNDC2, UBA5, UBA52, UBAC1, UBE2D2, UBE2N, UBE4A, UBQLN3, UBXN6, UGT1A6, UNC119B, UQCRB, USP2, USP25, USPL1, VCF1, VGLL3, VN1R2, VRK3, VTI1B, VWA3B, WASF1, WBP2NL, WDR20, WDR55, WDR74, WTIP, XPNPEP3, YPEL5, ZC3H11D, ZC3H15, ZCCHC8, ZDHHC19, ZDHHC3, ZEB1, ZFAND3, ZFAND4, ZFP36L1, ZFYVE28, ZMIZ2, ZMYM2, ZNF445, ZNF688, ZNF706, ZNHIT2
Column: 41525_2020_117_MOESM5_ESM.xlsx-DEG_List_ASDvsCtrls-GeneName
Caption: the cells in the ASD and the Control samples in the aligned set revealed 211**4**  Supplementary Data 4

Paper: PMC7035312 (part 2 of 2)
